Paper: PMC11406168
Gene lists read by software from the paper's tables and supplementary files (Rummagene). Names were converted to human gene symbols, whatever the organism studied; row order is not kept.

Column: main.nxml-Table_2-Gene_n; BLOOD_BLD-2023-023659-mmc1.pdf-0-Unnamed_0
Genes (16): ASXL1 BTK DNMT3A FBXW7 KRAS NOTCH1 NOTCH2 NRAS PLCG2 POT1 PPM1D RPS15 SAMHD1 TET2 TP53 XPO1
